Paper: PMC13549132 (part 3 of 3)
Gene lists read by software from the paper's tables and supplementary files (Rummagene). Names were converted to human gene symbols, whatever the organism studied; row order is not kept.

Column: thnov16p8501s2.csv--ensembl_gene_id
Genes (2169): FCER1G, CDH3, LRRC7, NTRK1, ANTXR2, NTRK2, GABRR3, PCDHA1, TRPM1, BTN3A2, PECAM1, ABCB1, CD82, GLP1R, CHRNA7, MIF, SELL, GPR84, MAEA, ESYT3, SLCO6A1, MUC17, GNRHR, FXYD3, SPN, GRM1, SLC2A6, GP1BA, AP2A1, CD209, MAG, AQP5, RAB13, IGSF3, ICAM5, CST8, AQP6, CD300LG, TMX3, CRLF2, EPOR, CD3D, KCNH2, OLR1, ISLR2, CCR4, CHRM5, THBD, TPSG1, CLEC1A, SMIM1, GPR18, GPR176, OR5T3, TRPV2, MC1R, CEACAM4, PTPRM, GFRA4, NHERF2, SLC2A5, CYP4A11, IL4R, GRIN1, KCNK15, ADRA1D, CLCN1, ADCY6, CD27, ABCG5, PTGFR, HSP90AA1, CXCR3, TRPV1, BTNL9, ADGRG1, DLG3, CAV3, EPHA5, CD5, TRPC7, PRKAA1, PODXL, SLC34A1, FGFBP1, TRPC5, JAG2, STX2, CD200R1L, CEACAM6, KCNK7, PTEN, PLXNB2, SEMA3F, LTB4R2, PCDHGA10, BCAP31, ADAM17, SLC6A17, DEGS1, LYVE1, GABRG2, IGF2R, FGF10, IL1RAPL1, SLC28A3, HLA-G, SIGLEC9, TFRC, TMC6, PCDHGA11, EBI3, GABRB3, GP9, ADGRE3, MYO7A, SLC26A8, SLC3A2, MCAM, SLC60A1, TGFBR1, SLC33A1, SLC12A3, ITGA3, PLPPR3, MAL, PCDHB15, CLIC5, STAB1, CLEC2D, SLC11A2, PRKG2, PGRMC1, KLRC2, GRIK1, ADGRE5, INSRR, PVR, ATP2B4, SLC16A2, STK39, HLA-DRB1, P2RY8, OR10H1, IL17RC, COL17A1, EREG, CRB1, SLC38A3, RXFP2, FOLR2, MAL2, KLRF1, SCUBE3, PCDHB3, TNFSF18, CDH10, CLCN4, TSPAN4, CHRNB4, CHRND, TNFRSF14, GALR2, PLG, IGDCC3, GPC4, SLCO1B1, SLC22A9, HSPD1, PPFIA4, SLC6A1, ENOX2, PCDHGC3, CXADR, ABCA7, HTR2A, ITGAL, SPTBN2, SCN1B, PCDHGA2, PCDHB10, FGF8, GM2A, SMPD2, SLCO4C1, FERMT2, IQGAP2, AXL, OPN4, PTPRT, PCDHGA8, MUSK, HPN, IL12RB2, GPR68, TNFRSF11A, NTRK3, LTK, VASN, ATP6V1B2, ADAMTS7, CNTNAP2, PLXNA4, CD28, KCNJ4, SLC18A3, LRPAP1, AMOTL2, SLC8A2, SEMA6B, PLET1, EPCAM, PRRG1, ANXA9, ALPP, EPHB2, PSENEN, DRAM2, PLGRKT, SI, CD1C, CSF2RB, ADGRG6, CHRNA5, CYP4F12, CHRNA2, F2RL2, TNFRSF1A, CNKSR3, CDH4, OR3A2, ADCY2, TSPAN7, MST1R, SPNS3, CD69, DIP2A, VCAM1, GPR25, GRIA1, AKR1A1, GABBR2, ANK2, HSPA2, SCNN1B, HSPA5, IL27RA, PCDHA10, TRPM4, MCHR2, PLAU, IL9R, PCDH10, CHRNA6, TLR8, HCST, NMUR1, TUSC3, LZTS1, RAB17, KISS1, OR10J5, CSF2RA, IL23R, GABRE, SLC38A6, AQP8, KIR2DL1, TSPAN10, FZD6, L1CAM, AIMP1, KCNH3, CLEC9A, PCDHGB7, CCR2, ANXA13, CFC1B, SLC15A2, GHSR, HTR6, LGALS1, MELTF, ADAM30, CD83, DSCAM, TBXA2R, OR5T1, C3, PCDHGC4, TIMP2, CD8B2, AQP1, SLC6A12, CACNG1, PLPP1, BACE1, SLC24A4, SLC37A1, DRD5, HS6ST1, ASIC1, TSPAN9, HLA-E, MAGT1, HCN3, CA9, ITGB1, PPFIA2, PACC1, MUC4, SLC26A4, GPC2, FUT4, OXTR, CDC50A, HTR1F, RGR, SLC16A1, SEMA3E, CD33, SLC34A3, ERMAP, MTTP, SCARB1, SLC22A3, SLC22A6, CD8A, ANGPTL3, SGMS1, LIFR, TLR6, CADM1, ADRB1, KCNK9, BTNL8, ADGRE2, GRID2, EPHA3, OR1E2, ST14, CASR, IL36R, CXCR1, CMKLR1, CMKLR2, NOTCH2, LMTK2, PLPP5, TREML2, PRPH2, GALR1, LPL, CDH24, SLC14A2, APC, NLGN3, ATP5F1B, PCDHB13, IL13, SLC6A13, FLT1, LRFN4, ADCY3, FCGRT, IL13RA2, CXCR4, SLC24A1, OTOF, S1PR3, SLC7A11, MSN, NUMA1, RTN4R, YKT6, SLC38A5, HCN2, CD163L1, SIRPB1, ZMYND10, TNFRSF13C, CD9, RER1, NPFFR1, B2M, PCDHA8, BFAR, ABCA1, CD86, SLC18A1, TMPRSS11F, RTP3, KCNJ2, IL13RA1, IL6ST, CDHR4, MYO1A, SGCE, IL31RA, RDX, PCDHAC2, PDCD1, ADGRG5, SLC16A11, ARRB2, CEACAM8, RAPGEF2, APMAP, SLC18B1, BEST1, ADAMTS15, UPK1A, HNRNPU, GPC6, ARL2, GPR4, GPR137B, SLAMF8, PCDHB7, TFPI, NRDC, TM4SF1, HVCN1, PCDHA6, CD274, AHCYL1, NTSR1, FFAR3, KCNK13, MYO18A, STX3, CD81, SLC43A1, TMPRSS11A, OR56A1, HAS3, HRH3, MET, SLC25A13, ZACN, TMC7, TSPAN3, JAG1, SLC16A10, HLA-C, USH2A, SLC25A11, DSTYK, NOTCH3, KIT, POPDC1, SLC22A2, LRFN3, HAS1, INSR, CA11, SLC7A5, TRABD2B, P2RX2, EGFL8, ASPM, ADCY10, IGFBP2, CD40, NTSR2, TMEM8B, PCDHB16, SEMA3G, HHLA2, PICALM, GABRR1, CLDN15, LRRC8D, SHH, NCR2, FZD1, SLC6A2, CXCR5, FGFR3, SLC9A4, MS4A1, TNFRSF25, TNFSF10, NPBWR2, HIP1R, HTR3C, CHRNB1, STOM, IL11RA, CDH5, BOC, SLC75A1, F2RL3, GPR37, PLPPR4, SLC60A2, PHB1, CEL, KCNA4, CD36, SLC12A5, NPHS2, PTPRF, GABRA6, BMPR1A, P2RX1, FAT1, KCNQ3, ANXA1, TSPAN19, CNTNAP1, LTB4R, STRA6, LILRB1, CD99L2, MSR1, ITGAV, PERP, STX8, SEMA7A, CSPG4, MC5R, TLR9, KCNK12, GPC1, FGG, SLC9A1, PARD3, ITGA7, CDH26, SSC4D, GJA8, GPR31, PRNP, SLC39A8, KCNJ11, SLC34A2, ACVR2A, CNR2, MUC20, MUC12, SLC30A3, OCLN, PALM, ITGB4, CX3CR1, PTK2, KCNMA1, CYP2W1, DRD2, MAP3K5, PLA2G1B, ADRA1A, HAS2, PALS1, TMEM150C, PLSCR1, CRB3, ITPR3, SLC51A, HTR2B, IFNAR1, GPRC5A, VSIG2, FLOT2, SELP, CLCA2, GPR151, SLC51B, ATP8B1, ECRG4, FLT4, SERPINF2, KCNMB2, P4HB, AGTR1, ZDHHC2, CASK, HCRTR2, TRPA1, CLCA1, PTGFRN, GPR150, CALR, GPR174, SLC6A7, TNFRSF13B, PCDHAC1, PCDH19, TM4SF5, CALHM3, SRPX, PTAFR, PCDHA11, LRRC8B, PLVAP, PTPRZ1, C1QTNF1, ANO1, GFRA1, OR10H3, SLC31A2, ADGRL4, MMP7, CDH16, TNFRSF21, PCDHA13, SORT1, CTNNA2, GPR17, GPR12, AMOT, MSLN, CHRFAM7A, IL2RG, KNCN, IL17RA, CLCN2, CD40LG, MYMX, GUCY2D, NLGN4X, CLU, SLCO1B3, GJA3, GJB2, OR1D4, KCNK16, AREG, CXCR2, MERTK, ACVR1B, SLC6A8, TIGIT, IL33R, TLR10, GPR3, CD151, GRIN2C, TSPEAR, ADIPOQ, EPHA2, RASGRP3, ATP7A, TMEM150B, C3AR1, IL2RA, SLC4A4, PCDHA3, PCDHB4, ITGB8, OPN3, ADGRF5, LRP12, KLRK1, ATP5IF1, PCSK6, ADGRD1, GJD3, GPER1, ADAM9, EPHA6, SEMA4D, MBL2, NAIP, CD22, TPBG, TNFRSF10C, OTOA, TNN, TMPRSS11D, LPAR3, AQP11, HTR3B, CACNB2, PPP2R1A, UPK2, LIPG, GYPE, IL5RA, LILRB2, GJA4, SLITRK6, SLC2A2, TSPAN6, GABRA5, SLC17A3, FCRL3, RAET1G, GSR, GRIK3, OPRL1, SLC22A14, SLCO2B1, SIGLEC7, ITGAD, SLC2A3, ADRA2A, GABBR1, LMO7, SLC2A9, PCDHA5, AQP9, LRRC52, DDR2, CD163, AQP3, ITGAE, ASTN1, GLDN, ADTRP, MME, AQP7, TSPAN14, SIT1, ABCC2, SLC22A17, GPR143, CD44, OTOG, GPR55, GUCY2F, GLRA3, CFC1, CDHR5, ANPEP, GPNMB, FGA, CAV1, IGLL5, ELAPOR1, ATP6V1E1, VAMP2, MMP15, CXCL9, AOC3, ROBO1, EMP2, ATP6V1A, SLC39A12, CXCL12, ZNRF3, IL6R, DMBT1, MILR1, HRG, NCSTN, TSPAN11, LILRA4, STRC, ASIC3, CCR7, PCDHGB2, HTR3A, CDON, INTU, PHEX, WNT7A, LPAR6, CSPG5, TRPV4, BTN1A1, PTGDR2, MFSD2B, SLC7A1, SERPINA5, SLC16A13, HLA-DRA, CX3CL1, BTN3A3, TNR, PLXNA3, FLOT1, P2RY6, ATP5PF, TMIGD3, KCNK18, M6PR, CRIPTO3, PSEN2, SLC41A1, GPRC5B, HTR3E, VEGFA, DUOX2, MPDZ, SLC26A5, TLR2, DRD1, SLC25A3, MS4A2, CDH11, SEMA4A, GABRB1, GPC5, ADGRD2, USP14, ADGRB1, GRM3, SLC26A1, LANCL1, ENPP1, SLC39A4, AQP10, COL25A1, GABRA2, ACE, AMHR2, GFRA3, CD80, LY9, SLC29A2, SV2A, FFAR2, MIGA1, PDGFA, TNFRSF4, LAPTM5, LY6G6D, PCDHGB1, PCDH11Y, ADAMTS13, AQP4, GPRC6A, JAM3, MYO1D, PCDHB6, APH1B, CDH13, ENPP3, SLC6A15, CCR5, DRD3, JUP, CNR1, APLNR, FLRT2, AXIN1, FLRT1, FGFR4, SLC6A6, SSC5D, KRT4, TIE1, ADGRB2, P2RX4, FAM234A, EPO, IL1RAP, SLC28A2, FGF22, GPR183, SLC1A6, SORL1, RXFP1, KCNH8, PDGFB, SLC8A3, SLC37A2, SLC1A3, SLC67A1, GABRA3, HLA-DMA, PLPPR1, PFKM, CLEC12B, SELE, AMOTL1, JTB, SLC7A7, KCNA6, KCNH5, CD34, GPR101, ROS1, DLG2, SLC17A7, MUC13, CLCN3, P2RX5, FGFR2, RXFP3, ENO1, PLA2R1, SLC39A14, SYNDIG1, TRPV5, RTN4RL2, H1-1, RAB27A, SLC19A1, MPL, CUBN, HTR1B, LIN7C, KCNJ16, ADCY8, CLDN4, P2RY2, OR10J1, TNFRSF12A, RTN4RL1, CCR9, GRM5, ADGRL2, SFRP1, KTN1, VAMP5, SEMA3A, WNT4, SLC13A2, LPAR4, ACVR2B, GABRA1, ACVR1, SSPN, LDLR, FOLH1, PSEN1, ACKR3, PLD1, PLB1, SLC17A6, TYROBP, GFRA2, CD1D, SLC71A1, CYP4F2, RC3H2, CHRNA3, CHRM2, PDGFRA, HTR1A, NPY5R, MYO1C, MMP16, SLC17A4, SCNN1G, DPP4, SYNJ2BP, MOG, GRIA2, PCDHGA5, DCBLD2, REEP2, TSPAN33, IFNAR2, HHIP, BMP10, GRM7, PCDH7, NT5E, HRH1, PDE4D, GPR88, PRLR, AVPR1B, PTGER1, RTP2, MRGPRX1, SYT13, SLC38A1, SDC2, ADAM29, TLR4, NGFR, SLC16A3, PLPPR2, NMBR, EFNB1, GOLM1, NCR3, SLC2A10, OR5AR1, SLC1A1, HTR7, CLCNKB, EPHB4, CD3G, SLC17A2, SLC35A1, UNC5D, NOX4, CDH15, CD70, ADGRA2, PKD2L1, PTPRK, RHBDL1, SCN9A, ARSB, OR1D2, SLC4A1, FFAR1, SLC26A7, CDH17, CCR8, PCDH18, IQGAP3, CD226, ECEL1, NECTIN2, GPRC5C, SLC1A2, SLCO4A1, GPR20, EDA2R, CYSLTR1, ITGA6, CHRM4, CALHM6, ACHE, CEACAM7, SAMD8, LPAR2, TMPRSS2, LRP1, PLXNB1, PLPP4, TSPAN1, ABCG1, TNFRSF10B, GJB4, TMBIM6, AAMP, LGR4, PCDHA12, CD74, CD1B, LMAN2, HFE, HTR4, PKHD1, CD248, CDH2, LILRA2, MIGA2, LCT, KCNE4, IL17RB, STIM1, VANGL2, F2RL1, CEACAM20, SSTR2, AMELX, SLC39A5, NPR3, TMEM123, XCR1, TMC1, KCNA1, BDKRB1, ITGA8, KCNJ5, SLC5A3, PARD6B, MUC1, NPFFR2, LRRC8A, FZD5, KCNC2, SLCO3A1, APOA1, TRPC4, ABCC6, ACVR1C, CAPN2, SLC6A9, LY75, CD58, LYZL6, ADGRG2, BTNL3, LILRA5, DLG1, NPY1R, SLC1A5, PAPPA2, LY6D, CNGA1, PRRG2, KCNH1, MPZ, GPC3, TENM2, PDPN, BSPH1, OPN5, ADORA2B, PLPP3, TRPM8, CHRNB2, ULBP3, HRH4, FASLG, TRPC6, CD1A, LRRC26, GPA33, BTN3A1, TNFSF11, ERP29, BDKRB2, STBD1, GABRA4, TAAR5, ASIC2, SLCO5A1, GABRD, SLC2A13, NCR1, SLC30A5, TRPV3, ENTPD1, CYBB, GPIHBP1, CLEC17A, TMEM266, CLEC1B, CAV2, RSPO2, AMN, GRPR, CD4, S100G, SCRIB, SLC7A6, OR56A4, GABRB2, ITGA4, LBP, GPR19, ITGB3, NHERF1, PCDHGA9, BSND, SLC43A2, ENOX1, RCE1, CD93, FLVCR1, VIPR2, PCDH17, ERP44, TRHDE, RYK, SLC22A12, SLC24A3, GPR39, CLPTM1, TM7SF2, FOLR1, AMBP, PRKCZ, MXRA8, CHRNA1, ENTPD6, ACKR4, XG, BMPR2, SLC10A2, SLC38A4, NPC1L1, ATP1B2, SEMA6D, GPR65, TSPAN31, PCDH8, RTP5, NINJ2, ROR1, P2RY1, ART1, WNT3A, FCRL2, NEO1, TRPM6, CD53, SLC16A12, C1QTNF5, SV2B, CEMIP2, CLCN5, CD84, ELSPBP1, CD109, KCNA2, FZD10, RXFP4, BTNL2, SLC22A4, NDRG4, ULBP2, SLC26A2, MOSPD2, CD59, TACR3, CDHR1, RTP1, ADCY5, CD24, OR10H5, CTLA4, DPEP1, PCDHB9, STXBP3, MEP1B, MAP4K2, HLA-F, KCNMB3, HEPH, EFNB3, HRH2, SLC4A5, HCAR3, PTH2R, AGTR2, MFSD12, CFTR, TACR2, EPHA1, SDC3, PATJ, TSPAN15, ABCG8, TLR3, MARCO, ASIC4, TJP1, SLC25A4, PROM1, PCDHB1, HS3ST3B1, MREG, SLC25A5, GYPC, TPO, SLC27A1, APH1A, TMC5, PCDHGA12, HSP90AB1, SLC20A2, AQP2, ACE2, RAET1E, ANO6, ASGR1, AJAP1, THBS1, DSG2, SLC22A7, PCDHGB5, KLRC1, MTNR1A, TNFRSF10D, KCNK3, PCDHA7, ICAM2, PCDHGA1, ATP1B1, SEMA6C, GAL3ST1, PCDHGA4, SGMS2, GPR50, NLGN4Y, PTK7, CD5L, PLXNA2, CDH8, SLC40A1, MBP, TRABD2A, NDP, PLPPR5, DMD, TMEM130, SLC4A8, PCSK9, SSTR4, CD300C, NUMB, CCR10, MFRP, SLC46A3, PLAUR, OPRK1, DDR1, TACSTD2, LY6G5C, SRPX2, SLC16A8, DSG1, RHBG, S1PR4, CHRNE, HTR2C, MLANA, PTN, SLC26A6, GHRHR, KIR3DL1, ADGRL1, PDIA3, LRFN1, FCER1A, OSMR, NPY4R, TGFA, TSPAN32, TCIRG1, SEMA3B, ATP2B1, KCNJ10, FGF13, CTSG, SLC52A1, GPSM2, RALA, LRRC38, LPO, PCDHB5, F10, GPR15, KCNMB4, LGALS3, NRCAM, KCNA5, SLC6A19, CALY, CXCL10, FZD9, PTPRH, GPR75, CD2, SLC23A2, SPTB, CD96, CSF1R, KCNE2, HMGB1, SDC4, FLT3LG, ELANE, LGR5, TNFSF12, TNFRSF10A, UMOD, SLC8A1, ATP6V0D1, OR52A1, KIR3DL2, TNFRSF9, EVI2B, SLC2A8, ANTXRL, PCDHGB4, OR10H4, STXBP2, SLC12A2, EPHA8, RTP4, CD8B, ATP7B, TEK, RAMP1, CD164, TGFBR3, NHS, RHAG, ADAM2, HCRTR1, CD6, FUT1, IL15RA, PKD1, DSP, UPK1B, P2RY10, PCDH20, PCDH15, SSTR5, KCNK4, SHROOM3, FAS, SIGLEC6, CHRM3, SYPL1, GRM8, RIPOR2, SLC2A1, NSG1, GRIK4, FCRL4, SLC5A8, GPR52, HLA-DQA2, MRC1, PCDHGC5, CDH9, WNT1, HEG1, VAMP4, EPGN, ADGRB3, TAS1R3, PTPRJ, TM9SF2, SLCO1A2, CA2, GPR22, SEMA3C, KCNE1, IRAG2, IFNGR2, KCNQ2, SLC46A2, KIR2DS4, ALK, TLR1, ARRB1, PCDHB11, ITGAX, EPHB3, ENPEP, CLIC4, MTCL1, KIR2DL4, PCDHA2, CLDN7, TGFB3, EPB41, MARK2, SLC17A8, RAET1L, SLC22A5, TFR2, ADORA1, LPAR1, CD79A, SCUBE2, SLC22A25, NPTN, CHRNA9, IL12A, PCDH11X, CD3E, SLC9A3, MICA, SLC4A10, HCN1, STAB2, CDH20, SGCB, SLC12A4, ATP4A, CCR1, ITGB7, SLC16A9, GPR149, TRPM2, HJV, GALR3, FCGR3A, SLC6A20, ATP6V0D2, CCKAR, AGER, ERBIN, SPARC, ANK3, TM2D1, TAS1R1, SLC29A1, MC3R, CACNG2, SLC2A12, ADRB3, MICB, WNT5B, SLC44A4, SLC12A6, EFNB2, IL1R1, NPSR1, LHCGR, P2RX7, SLC37A4, NCAM1, NRG3, PTPRS, CD79B, DSCAML1, KCNK5, FCAR, TMC2, CD320, ADGRV1, GYPB, FRMPD2, KCNC1, ADRB2, OPN1MW3, UTS2R, SLC14A1, SPA17, SLC5A1, SLC11A1, BSG, BCAM, STC1, P2RY12, CNTFR, PDIA4, BSN, PARD3B, CLDN1, AKAP7, CD38, EPHB6, EDNRB, SLC35G2, TSPAN12, EPPK1, PTPRD, SLC43A3, EPHB1, CDH6, EPPIN-WFDC6, SLC46A1, CDH19, TLN1, NOD1, TBCD, LTF, LRP2, ADCY9, HLA-DQA1, ITGAM, GLRB, KCND2, VAMP3, NRXN1, PCDH12, NCKAP1L, SLC39A2, GRIN2A, NRROS, DCSTAMP, MARVELD2, SLC4A3, KCNB1, TMPRSS11E, CLDND1, GABRP, TREML4, CLEC5A, GABRQ, PTPRB, HAVCR2, DVL1, CACNA1H, NRXN3, PLXNC1, PROCR, LRFN2, MFSD8, ACVRL1, TRPC1, GNAS, PROM2, KCNQ5, PROKR2, ITGA5, SLC7A8, ABCB4, ABCB5, KCNQ1, ADORA2A, SLC22A8, CEACAM1, SFRP4, SLC29A4, CD14, CALCR, SLC52A2, ADGRG7, LIN7A, CD244, RHCG, FLVCR2, BTLA, GRIN2D, TMEM150A, C1QBP, LRP6, NRP1, CLSTN2, CD47, FCER2, ABCC5, CD99, RXYLT1, VTCN1, MCOLN1, FZD4, GNAT1, SLC4A9, SEMA6A, HPGD, DISP1, ICOSLG, TNF, SLC6A3, HYAL4, B4GALT1, NOTCH4, ITGB2, MMD, TSPAN2, MMP14, PIANP, CALHM2, GCGR, PTPRN2, SLC15A1, OPRM1, BMP2, NCMAP, PCDHB2, LRRC8E, SLC4A11, FCRL5, LNPEP, CACNA1C, KISS1R, PCDHGA6, SCNN1A, FLRT3, SLC37A3, ITGA2, TMEM11, B3GNT3, PARD6G, TNFSF15, SLC45A1, SLC18A2, ANXA4, CD19, TMC4, ABCC11, CDH18, EPPIN, LAMP1, EPS15, SLC1A4, SORCS2, OR10H2, MMP24, VANGL1, CHRM1, CLDN8, LILRB3, SLC12A1, PCDHGB6, PCDHGA3, RYR1, NPC1, SLC22A24, GPR35, FFAR4, IGSF5, TNFSF4, PCDHA4, FGFR1, NKG7, PODXL2, ICAM4, NKD2, GRM2, GNAT3, KCNN2, GJB6, ATP1A1, TSPAN18, GFRAL, MGAM, CHRNB3, SLC12A7, CNTN2, CLDN3, SLC26A9, CHRNA4, DVL2, SLC16A6, ADAM8, IQGAP1, GLRA1, GJB1, ABCC4, PI4K2A, P2RY11, SLC16A5, FURIN, CLDN12, CDH1, NFASC, KCNK6, KLRD1, SLC16A7, PTH1R, CLEC4A, MFGE8, HTR1D, KCNJ15, TRPC3, CDH12, RHO, ADGRE1, SCN4A, RARA, VAMP1, RAPGEF6, PDCD1LG2, HM13, GOT2, MEP1A, MEGF11, FN1, IL15, ADORA3, ATP6V1B1, LAG3, SLC26A3, CRHR2, ERBB2, HLA-B, PRLHR, LRRC70, IL2RB, GNA12, GP1BB, RRH, STEAP1, DCLK1, TENM1, PHB2, SPNS1, SHROOM4, ADGRA3, SLC45A3, GPR32, SLC20A1, SCN2A, APP, SLC17A1, CLSTN1, MIP, F2R, OPN1MW, CLEC2B, TENM3, GJA5, ATRN, ADA, CPM, DRD4, TMEM102, SLC3A1, ITGB6, VWDE, VIPR1, EPHA7, ACKR2, RET, SLC9B2, GPR34, LRRN4, EGFR, PROKR1, MFSD1, CEACAM5, ORAI1, OPN1SW, CD276, KCNH4, NPY2R, SLC17A9, SLC13A4, ANKH, SLC24A2, SLC4A7, ROM1, SLC23A1, CBLIF, EPHA4, PLPP2, VSIG1, ADAM23, LIN7B, HLA-DPB1, TREM2, SPNS2, TACR1, MLC1, CALCRL, PTGER2, CD55, KLRF2, KIR2DL3, TYRO3, PLXND1, BTN2A1, CALHM5, OPRD1, PKD2, UNC5C, PRKCI, SLAMF1, MYMK, FCGR2B, FZD3, IGLL1, GRIK2, SLC17A5, S1PR1, CORO1C, CHRNA10, GRM4, ADRA2C, LRRC32, CAPN5, CLEC7A, CLEC14A, SLC71A2, SVOPL, BST2, EDA, PARD6A, CELSR1, SLC7A10, ROBO2, C5AR1, ALCAM, ICAM1, PTPRC, NPR2, SLC6A18, KCNK10, OR5T2, TRAT1, GPR42, ANXA2, SLC25A14, MFSD2A, FCRL6, TNS1, CRIPTO, ARHGEF18, ADCY4, GHR, BGN, PCDHA9, SAPCD2, IL3RA, CCR6, NOD2, GRIN2B, ADRA2B, KCNH7, TRHR, FAP, PCDHB14, APCDD1, SIGMAR1, IL7R, GP6, GABRR2, TNFSF8, CTSV, SLC52A3, OR11H4, PMEL, ATP12A, IL17A, KCNK2, ADGRL3, SLC7A9, MAS1, TREML1, SELPLG, GRM6, ITGB5, TMEM235, CRHR1, NPHS1, PCDH9, TENM4, WIF1, IGF1R, VAMP7, ECE1, RAMP3, CLEC4M, SLC5A6, GPR6, TMC3, STK26, WNT5A, ATP1A4, AVPR1A, CDHR2, OTOP1, TMEM114, ITPK1, TSHR, ATP1B4, GABRG1, ABCC1, CD46, HLA-DPA1, CCRL2, RNF43, IGSF6, FRS2, TNIK, SEMA4B, CD200, TAS2R16, NLGN2, CYSLTR2, SLC22A1, HTR1E, FADS2, SHROOM1, CIB1, PIGR, CNNM4, PTGER3, LEPR, PTPRO, CPO, RDH8, ERBB4, CA4, IL12RB1, LRFN5, PCDHGB3, SSTR3, SLC26A11, SLC2A4, CRLF1, SIPA1L3, SEMA4G, TMPRSS9, CCR3, SLC38A2, CACNG4, OPN1MW2, TSPAN5, ROR2, IDE, CTNNB1, APOH, SLC28A1, KCNH6, HTR3D, ADGRG4, KRT10, PLXNA1, ADCY7, ULBP1, FLT3, SLC39A6, OPN1LW, LRRC8C, EPHA10, CD1E, ABCA4, MR1, PCDHB12, GJA1, CSF3R, ENPP7, PILRB, TF, SLC4A2, DAG1, EDNRA, SLC49A3, CORIN, TSPAN16, SLCO1C1, ERBB3, SSTR1, SLMAP, TAS1R2, AVPR2, LRRC55, SVOP, WNT6, CLCA4, FCRL1, CACNB3, PCDHGA7, TGFB1, SLC39A10, DUOX1, HLA-A, SHROOM2, ATP6AP2, RHD, RHCE, BTN2A2, CD63, BMPR1B, EBP, BCAP29, MAP7, CRB2, SIRPA, PTGIR, SEMA3D, ADAM15, OR6T1, P2RX3, ADCYAP1R1, PLXNB3, ICAM3, ABCB11, SEMA4C, OR13F1, TSPAN17, KDR, KCNK1, NAALADL1, PGAP6, CLDN19, NOTCH1, CRYAB, IFITM5, SLC5A12, MPZL1, AJM1, SEMA4F, KCNJ3, CDH7, UMODL1, HTR5A, IL12B, GP5, ITGA1, LY6G6C, TMPRSS11B, NRG1, SCARA5, SLC67A2, PTPRG, IYD, P2RX6, KCNK17, TGFBR2, RAMP2, SDC1, CLSTN3, FXYD1, EMB, MCHR1, EGFL7, HILPDA, CALHM4, F3, SLCO2A1, CTSZ, ADAMTS9, CLMP, ICOS, KCNV1, SHANK2, ATP6V0A4, PDGFC, SLC22A13, SV2C, HBEGF, ATP2A2, JAM2, ANK1, ASAH2, LAYN, SLC16A4, HMMR, FSHR, THY1, KL, ITGA2B, TMC8, CYBA, SLC22A11, BRS3, PTPRA, P2RY4, CLCNKA, PDGFRB, ACY3, EZR, CHRNG, CD37, CD72, FGB, ANXA5, PDZK1, TSPAN13, CALHM1, CR1, LGR6, SLC7A2, OR56A5, MTNR1B, CDHR3, HYAL2, PCDHB8, PTPRU, TRPV6, ADAM10, IFNGR1, ADGRG3, CD200R1, CFAP126, MTDH, SLIT2, ADRA1B, LMBR1L, SLC33A2, ADCY1, STX4, CNNM2, MC2R, AZGP1, SCUBE1, PDZD11, ANTXR1, LRP4, ST3GAL5, DNAI2, SLC10A1, ESYT2, SLC31A1, SLC16A14, ENG, SULF1, GLRA2, PLAT, CXCR6, NLGN1, UGT1A1, PCDH1, SULF2, SCN5A, DLL1, TNFRSF18, TSPAN8, PAM, CDH22, SORBS2, GABRG3, RAB27B, SIGLEC11
